Paper: PMC6585545
Source: Rummagene, which extracts columns of genes from supplementary tables. Genes are given as human symbols even where the study used another organism, and not in the table's order.

Column: NRR-14-1787.nxml--Gene_Symbol
Caption: **Additional Table 2**  Number of gene incidences after keyword filteringEZH2TGCPTENDNMT1SIRT1RESTSTAT3ARBDNFDNMT3BMYCVDRIGF2YY1HDAC1KRASCTCFHDAC3TET1BRAFEGFRHDAC2TP53HDAC4MECP2
Genes (26): TBXT, YY1, KRAS, BDNF, SIRT1, PTEN, DNMT3B, IGF2, TET1, AR, HDAC2, HDAC3, TP53, CTCF, EZH2, HDAC1, EGFR, BRAF, VDR, REST, STAT3, MYC, HDAC4, DNMT1, MECP2, GC
